Paper: PMC12847800
Gene lists read by software from the paper's tables and supplementary files (Rummagene). Names were converted to human gene symbols, whatever the organism studied; row order is not kept.

Column: 41598_2025_Article_33847.nxml-Table_4-Gene
Genes (5): APC, MLH1, MSH2, MSH6, SMAD4
